Paper: PMC4772430
Gene lists read by software from the paper's tables and supplementary files (Rummagene). Names were converted to human gene symbols, whatever the organism studied; row order is not kept.

Column: v1.xml-Table_2-Gene
Genes (22): ACTN4, APOL1, ARHGDIA, CD151, CD2AP, COQ2, COQ6, COQ8B, INF2, ITGB4, LAMB2, LMX1B, MYO1E, NPHS1, NPHS2, PDSS2, PLCE1, PTPRO, SCARB2, SMARCAL1, TRPC6, WT1
